Gene lists read by software from the paper's tables and supplementary files (Rummagene). Names were converted to human gene symbols, whatever the organism studied; row order is not kept.

Genes (11): ACTA2, GADD45B, ATF4, SRF, MRAS, POSTN, IL11, GAPDH, VIM, IGF1, SPHK1
Column: DataSheet1.DOCX-0-Gene
Caption: Click here for additional data file

Paper: PMC9692097
